Paper: PMC8918534
Gene lists read by software from the paper's tables and supplementary files (Rummagene). Names were converted to human gene symbols, whatever the organism studied; row order is not kept.

Column: Table5.DOCX-0-gene_name; Table5.DOCX-0-gene_id
Caption: Click here for additional data file
Genes (20): SMR3B, BPIFB3, IRS4, IAPP, STATH, LALBA, CSN1S1, NTS, UGT2B11, FGF4, CSN2, SMR3A, S100G, CHGA, MAGEA12, PPP4R3C, KLHL1, PAGE2B, MAGEB16, CARTPT
